Paper: PMC8439493
Gene lists read by software from the paper's tables and supplementary files (Rummagene). Names were converted to human gene symbols, whatever the organism studied; row order is not kept.

Column: pgen.1009732.s001.docx-1-Host_gene_symbol; pgen.1009732.s001.docx-1-Host_gene_Ensembl_ID
Caption: across individuals. Table 1 shows treatments and their drug classes, and Table A in **S1 Text**  Fig A. Manhattan plots of MAGWAS p-values for the 44 drug treatments used in this study.Manhattan plots of MAGWAS -log10 (p-value) over 22 autosomes for the association of genotype and cell viability for the 44 drug treatments used in this study. The dashed and solid lines indicate the thresholds for the genome-wide suggestive significance level of 10−6 and the genome-wide significance level of 10−8, respectively. Drug treatments: - APA:Apatinib, ARSEN:Arsen, AXI:Axitinib, AZA:Azacytidine, CAB:Cabozantinib, CARBO:Carboplatin, CLAD:Cladaribine, CRIZ:Crizotinib, CYTAR:Cytosine beta d’arabinoside, DAS:Dasatinib, DAUN:Daunorubicin, DOC:Docetaxel, DOV:Dovitinib, DOX:Doxorubicin, EPI:Epirubicin, ERL:Erlotinib, ETOP:Etoposide, FLOX:Fluoro-deoxyuridine, FLUD:Fludarabine, 5FU:5-Fluorouracil, GEM:Gemcitabine, HYDROX:Hydroxyurea, IBRU:Ibrutinib, IDA:Idarubicin, MAS:Masatinib, MIT:MitomycinC, MOX:Mitoxantrone, NIL:Nilotinib, NIN:Nintedanib, OXAL:Oxaliplatin, PAC:Paclitaxel, SOR:Sorafenib, SUN:Sunitinib, TEMO:Temozolomide, TENI:Teniposide, TIV:Tivantinib, TOPO:Topotecan, TRA:Trametinib, VAN:Vandetanib, VEM:Vemurafenib, VINB:Vinblastine, VINC:Vincristine sulfate, VINO:Vinorelbine, SYN:Paclitaxel+Epirubicin combination treatment. Fig B. LocusZoom plots of the genes surrounding SNP rs1800566 on chromosome 16. LocusZoom plots showing the regional genes surrounding a 1 mega base pair region around SNP rs1800566 on chromosome 16 for associations with the drug treatments (A) arsenic trioxide, (B) paclitaxel + epirubicin, and (C) trametinib. Multiple SNPs are used as lead/reference SNPs (shown as diamonds). For all other non-lead SNPs (shown as circles and triangles), their color and shape are matched to the lead SNP with which it is in the highest linkage disequilibrium (LD), as shown in the legend. The extent of LD with the lead SNP is shown by the color gradient. Fig C. Regional genes plot of chromosome 16 near the NFAT5 and NQO1 genes for erlotinib from the genome-wide association analysis after controlling for SNP rs1800566. A LocusZoom plot showing the regional genes surrounding a 1 mega base pair region near the NFAT5 and NQO1 genes on chromosome 16 for associations with the drug erlotinib, after controlling for the effects of SNP rs1800566 in the NQO1 gene. The peak previously seen in this region, shown in Fig 2, is absent, and no SNPs in this genomic region were significantly associated with drug response in this controlled analysis, indicating that SNP rs1800566 is almost exclusively responsible for the association signal in our study and is likely the functional SNP. The extent of LD with the lowest p-value SNP, rs12447326, is shown by the color gradient. Fig D. Dose-response profiles for trametinib stratified by genotype at SNP rs1800566. C is the reference allele, and T is the variant allele at SNP rs1800566. At lower concentrations, individuals with the CC g [...]
Genes (15): AGAP3 CACNB4 CDKL1 CNTN4 CREB5 GOLGA3 ITIH5 MRGBP OXR1 PLEKHM3 PLGRKT RUNX1 RYK SLC9B1 SLIT3
